Paper: PMC8126262
Gene lists read by software from the paper's tables and supplementary files (Rummagene). Names were converted to human gene symbols, whatever the organism studied; row order is not kept.

Column: peerj-09-11440-s007.xls-Sheet1-YBX3
Caption: up-regulated DEGs and the above predicted genes were identified as potential miR-9 target genes (**Table S3**)  The intersection genes of the up-regulated DEGs and the above predicted genes were identified as potential miR-9 target genes  Click here for additional data file
Genes (86): VANGL1, M6PR, RANBP17, SRF, FYCO1, FRMD6, FAM149B1, ADAMTS9, B3GALNT2, CLOCK, FURIN, NOTCH2, RCOR1, MYO1C, FNIP2, BTBD10, IGF2BP2, PDGFRB, TNRC6A, UTRN, SHC1, STK3, TES, MYO19, HES1, AP1S2, VCAN, VCL, PHF8, NFKB1, FYTTD1, PHOSPHO1, MTHFD2, DENND1A, SOCS5, ANO1, SNX7, PHF20L1, SCRIB, MAP2K3, NAP1L1, FAM107B, ITPKC, SGMS2, SHROOM3, PHLDB1, SLC25A24, FBXW2, SLC39A14, PTBP1, TGFBR2, DSE, TSC22D2, INHBB, ETS1, KITLG, RNF111, MYH9, THOC5, IL10RB, LSM14A, MAPKAPK2, DNAJB1, CRIM1, SLC7A8, BTBD7, STAM, KLF5, NCOR2, THBS2, EHD4, GNPNAT1, SLC20A2, EFEMP1, RHOQ, SLC10A3, NID2, SNAP23, OTUD7B, P4HA2, CDC25A, PXDN, SRC, GALNT3, PRDM1, DIAPH1

Column: peerj-09-11440-s005.xls-target_genes_by_Targetscan-Ortholog_of_target_gene
Caption: Targetscan and miRDB. 327 potential target genes were selected for miR-9 in 2 databases (**Table S1**)  327 potential target genes were selected for miR-9 in 2 databases  Click here for additional data file
Genes (1154): NID2, FREM2, PTGES3L, AK2, BLTP3A, PHF19, ANKRD29, CCNT1, NALF2, PTPRG, PTAR1, PIK3R3, NR5A2, MPP3, YBX3, DOCK9, IKZF4, CC2D1A, PTGFRN, RBMS1, INHBA, EPHB4, CEP170B, SH3BGRL2, CBL, ZIC5, UBFD1, TRAM1, ADAM10, NMT2, KCNMB2, AJUBA, GSKIP, CARD19, SLC25A24, ZBTB39, BCAT2, CCNQ, SCYL3, TNFRSF21, TTYH2, SNRK, DDI2, KCNH5, HSPA13, MAP2K3, CYP2U1, VCL, AFF1, HIPK1, COL4A2, SACS, TNS1, PTCHD1, DSE, REEP3, ZBTB35, SRCAP, NFATC3, ID4, XDH, SPOCK1, SIRAL2, IFFO2, FURIN, PITPNM3, SMIM3, MACIR, TRIM71, TLCD5, RERE, TAFA5, GALNT1, FAM117B, CTPS2, MYO9A, MAP3K1, FAM162A, AFAP1, GMEB2, TMEM33, NAV1, S100PBP, CD151, ZBTB34, NCAPG, CD47, UBE3C, CCAR2, EVI5L, SIK3, SRF, SYNJ2BP, TGFBR1, GRSF1, DYRK1B, SLC39A14, SLC5A3, TENT5C, FOXO1, JADE2, ERBIN, AHDC1, SMURF2, LYVE1, KCTD12, HCFC2, XPO4, RC3H1, STK3, ILDR2, LRCH4, HCN2, B4GALNT1, PTBP3, KCNQ4, PRRX1, CPEB3, RUNX1T1, RANBP2, CHST15, RPS6KA2, KLF7, ADGRL1, SLC39A9, RAN, RPS6KA6, VAV3, CREB3L2, CECR2, MMP16, LMBRD2, ZNF394, PANK3, FOXN2, PDE7B, SHB, GSK3B, ARFGEF1, GPC4, AEBP2, SRSF1, DNAJC14, RNF19A, NELL1, PHF20L1, ATF1, KCTD2, PHAF1, NCOA2, HUNK, CNTFR, PSEN1, SOAT1, PRDM10, VAX1, KLHL24, TM9SF3, CNNM4, SHROOM2, CLCN6, LIFR, DNAJA4, VAT1, GRID2, TPM3, BACE1, BEND4, LZTS3, LAMP1, NUP43, EBF1, SYNJ1, ATP11A, SHROOM3, ADAMTS9, EOGT, AP1S2, PACSIN1, UHMK1, ABAT, PPP2R5D, WAPL, LAMB1, ZNF365, TRIM2, SIX5, YPEL2, GPC6, ATL2, COG3, GJD2, RHOBTB1, PODXL, TAL2, CHST9, SGMS2, ZBTB44, NCOR2, IKZF5, BNC2, KPNB1, TGFBI, CDK8, HMGXB3, RELCH, SPECC1L, MCM10, PCSK2, INSIG2, GOPC, SPA17, ENPP1, RNF44, C7orf25, NPY2R, TFDP2, SMARCA5, MYRF, RNF128, SYT10, SHC1, COL15A1, GOLPH3, CHD3, BCL6, CC2D1B, CNTN4, GOT1, NHSL1, FGF18, PALMD, ETS1, ATP7A, CACNB2, SALL4, SGMS1, CNNM2, TNKS, CUL4A, SON, HIC2, RNF111, SP8, C5orf24, RAP2C, UTRN, SLC6A2, DEDD, GPRASP2, CHSY1, PIM3, SENP6, JAKMIP2, SZRD1, WNT4, FNIP2, POU2F2, SNIP1, RASD2, DRD2, WDR6, BCL2L11, EFEMP1, SCN2B, CLCN5, PLBD2, RALGDS, PHF13, PHF8, REEP4, SLC16A10, ONECUT2, STMN1, PTCH1, ACVR1B, PLEKHA2, ARFGEF2, QKI, AK4, NFIB, ELAVL4, SCRIB, SCUBE2, GOSR1, ADAMTS5, PARG, ZNF185, NPLOC4, PLEKHA6, COL9A1, U2SURP, ZNF367, ST8SIA4, PPARD, AGFG2, ANXA2, SEMA6D, SRSF10, HOXD1, ARK2N, ATF7IP, INSYN2B, GALNT16, CNTN3, ATXN3, RORA, SH3PXD2A, GZF1, FXR1, ZDHHC20, DACT3, ITPRIPL2, MME, FGF12, LRIG2, EGR3, SLC19A2, KLF13, TASOR, TGFBR2, FRMD6, C1QL1, FYCO1, GPT2, SLC9A7, SERINC5, NOTCH1, ELAVL1, TBL1XR1, NTNG1, SLAIN2, SHROOM4, H2AC25, AMMECR1, CREBRF, HIPK3, ZBTB7C, GPR137C, ESRRB, MINDY2, ABL2, RAI14, USP14, ZNF354A, DLX3, SHC2, SLC44A1, GCH1, NHLH2, SENP1, RTF1, ZDHHC5, RNF38, UQCC6, TIMM17A, SMARCD2, SPTBN2, GPBP1L1, UBN1, SYT9, FAHD2A, CCDC50, USP31, PITPNM2, MBTPS1, MICAL3, GALNT3, PTMA, SPTSSA, CDH11, PITPNC1, ESYT2, TGOLN2, MTF2, SLC9A1, ZEB2, TULP4, RUNX1, FOXP4, HM13, INHBB, HS3ST3B1, ZDHHC7, GAB4, TMEM170B, HIC1, UBE4B, NFIC, POLR3G, IPO11, NXPE3, RAP1B, GIGYF1, MLXIP, MYH1, PLXNA4, SOCS2, GNPNAT1, TMEM132D, ITGB8, MAP7, MTHFD2, MYO19, CTDP1, SRC, HYCC2, KIAA0930, MGA, CAPZA1, ANKRD40, HOXA11, AAK1, CARM1, PCGF6, STAM, TMEM109, TESK2, LRRC75A, PAK6, LMTK1, ARF6, NAP1L1, SLC2A2, ITPKC, SMARCE1, WDR49, NOTCH2, ASXL2, KCNN3, KCNQ3, MICAL2, WIPF1, CCSER2, GAB2, DDHD2, EGLN3, SRSF6, MARCHF6, UNC5D, GLIPR2, MAP3K2, ENTPD5, MICU3, KLF12, XYLT1, NDRG1, PHTF2, IMPA1, MAP1A, BICC1, PAX5, MED29, SYAP1, PDGFC, CTTNBP2NL, MYO1C, ARHGAP24, SLITRK2, RFESD, KHNYN, DCTN2, RSPRY1, RHOJ, ENAH, EFNA5, THAP2, HAPLN1, PPP1R13B, MAP3K3, KICS2, MFAP3L, SORBS3, KNSTRN, DGKB, ZNF236, ZBTB4, GEMIN5, ARHGEF17, MRFAP1, FRMD4A, SLC10A3, LURAP1L, DUSP6, GRIK3, TES, RFX3, C21orf91, HOXB1, HECW2, CREB5, RYBP, KIAA1958, NRF1, DNAJB1, C2CD2, WIZ, NPM1, AP4E1, GPR26, VDAC3, MAGT1, OPCML, STX1A, CSNK1G2, ENPEP, HLCS, UNC80, UBE2W, FBXL16, SLC39A13, SLITRK4, CNGB3, LHX5, ASIC1, MARCKS, ARHGAP31, PDK4, CDK13, MYO1D, DCBLD2, CLVS1, VANGL1, ARFGEF3, CALB2, PIGG, DIS3L2, FBXO41, PCYOX1, RHOA, PRDM6, KIF13A, KLHL18, XRN1, TAB3, ANKRD13A, RAP2A, SEZ6, ATP6V0E1, FMC1-LUC7L2, ELAVL2, SIX4, SDC2, WSCD2, UBR5, RNF150, TRAF3, RMND5A, LIN28A, TIMCC, CTDNEP1, DIXDC1, PLEKHA1, LDLRAP1, SP4, PHLDB2, EPHA7, SMOC2, DPYSL5, MMP15, CCSER1, IRF1, ELOVL4, DPF3, PLPP6, NMT1, APPBP2, ATG13, MYCBP, PCDH7, REST, FBXO33, EIF5, KIAA1217, RFX7, MAF, RTN4RL1, PTBP2, SLC20A2, UBE2Z, CRTAP, ZFHX4, ESYT1, TENT5A, ANKH, MRTFB, TRIM55, BAG4, CCDC43, RORB, ADARB2, AMOTL2, KSR1, LARP1, ANP32B, IMPG1, KIAA2013, SOCS5, SLC27A4, PCSK5, PPARGC1B, POU2F1, IPO13, VPS13B, ASB7, REEP5, CXCL11, SLC25A35, C4orf46, UNC13A, CDYL2, SLC39A1, ZNF629, GJA9, DIPK2A, SLC71A1, ONECUT3, SLC30A3, FGF9, ST6GAL1, RNF24, KIF13B, RPS6KA4, GCFC2, MBD5, FGF10, SPART, PXDN, MAPK4, SACK1F, COL18A1, AP3B1, DOLPP1, CNTNAP1, TMEM87B, FAM199X, PDGFRB, BICRAL, SIK1, GABBR2, PWWP3B, IGF2BP1, ZNF319, GPATCH8, NFASC, TMEM200C, SLC50A1, PRKG2, VAMP3, RHOQ, CRIM1, SHISA2, FRY, FKBP7, EXT1, ARCN1, KIF1C, DCC, PAK2, HMG20A, ILRUN, DHX40, NFKB1, PRRT3, DDX3X, ADPGK, PPCS, BEND3, KLHL1, PHIP, VWA7, FGF5, BCLAF1, HAPLN4, BRAF, MDGA2, STT3B, ULK2, PPP4R3A, TBC1D22A, TTBK2, ATG14, RCOR1, SNAP23, SLC52A2, CCDC6, MEX3A, AKAP19, RAB5B, ST3GAL2, ITM2B, PYGO2, GRIN2B, NPFFR1, CENPF, PTPRK, KLKB1, TLN1, KCNB1, DTD1, POU6F2, SPTSSB, ITGA6, NACC1, PEAK1, PPM1A, COL4A4, RS1, RUNDC3B, CHMP1B, ATXN1, CAMKK2, BAZ2B, IGF2BP3, HDAC5, NABP1, PDCD6IP, SHTN1, DSTYK, CLMN, TENM1, SPAG9, PIGZ, ARL4C, RIMS3, TSNAX, KITLG, IL10RB, CISD3, FSD1L, RNF19B, TCF7, PPARA, DIO2, P3H1, RNF11, SYNGR2, ARHGAP39, KDM7A, CCNG1, PSME3, GABRB2, CNP, CA7, SIN3A, TRERF1, UNKL, ATP8A1, FAAP100, ADGRA1, SGCD, TRPM7, RNF169, TBC1D8, M6PR, SLC33A1, DESI1, PTER, ACOT7, TENT5D, PCDH1, SH3BP4, PPTC7, NEDD4, CBX5, ARID1A, WIPI2, EML5, INSIG1, LIN7C, CNOT1, FAM117A, FRMPD4, IKZF2, H4C8, VCAN, KCTD10, APBA1, CASP7, AUH, LIN7A, SLC26A2, KCNA1, RIMS2, MTHFD1L, CCDC138, CDC73, RAD51, CPEB2, RASSF3, CEP350, CBLN4, PAK4, HLTF, UBXN7, FOXN3, MYO10, IGF2BP2, PRRT2, FYTTD1, SLITRK3, PIP4K2B, CELF6, KDM2A, KIF26B, PPIP5K2, ITIH6, MLLT3, RBMS3, GPAM, NARF, YIPF4, CBX7, MYOCD, MAN1A2, ERG, PRKCA, B3GALNT2, NUTF2, SLIT1, CBX6, ICMT, ZDHHC21, MFF, ADAM11, PPIP5K1, SRPK1, PIK3C2A, PCDH9, ERMP1, DLGAP2, PTPRJ, SPTLC2, SLC25A36, EIF4E, KCNJ2, PTCHD4, HK2, FAM149B1, CPEB1, ICA1, SBNO1, WDR7, SLC26A4, NPY1R, SLC31A2, EXTL3, EPAS1, EMB, IPO4, PCDH10, SSX2IP, SMPD3, CRYBG3, RBM24, PRLR, COLEC12, AMBRA1, ZNF395, GFAP, ARPP21, PI4K2A, ARL1, ZBTB20, STK38L, GRAMD4, ARHGEF2, FAM107B, ZNF362, PGAP1, SLC30A5, RAB34, IP6K1, YAP1, FNIP1, EDEM3, PCSK6, ZC3H10, MBNL1, TLNRD1, FBN2, ALCAM, SYT4, PHOSPHO1, RXRA, IL1RAPL1, RBFOX2, ZNF655, THOC5, TFRC, VAMP1, MIGA2, GLCCI1, PURA, CCNE2, OTUD7B, RABEP2, MGAT1, TAFA4, GDNF, AR, SLC45A4, NPTX1, PHLDB1, PHF21A, CREBZF, RNF146, DENND1A, SLC6A6, NRP1, SCN4B, DBNL, SAMD11, LGALSL, GRHL1, HIPK2, C1RL, SLC22A23, ADCY9, ATF2, MAP2K7, DNAJC3, SLC35B3, SHC3, SLC1A1, LZTS2, NFIA, GRIN2A, GREB1, PIK3CB, DRAM2, NCOA7, ENPP6, FSTL1, ATP8B2, EPHB2, LIN28B, ALG9, TIMM23, MAML2, ELL, NELFA, CMTM6, ABCA1, CBFA2T2, SHISA6, SLC44A5, RP2, TMCC1, KLHL42, AMOTL1, SFXN2, OIP5, P4HA2, ANKRD52, FAF2, CCDC126, FNDC3B, KCNK4, MAPKAPK2, CSGALNACT1, USP6, SYT1, SLC8A1, PJA2, FOXP1, TSPAN9, ZKSCAN1, CSNK1A1, DR1, LRRC1, SUSD6, DIAPH2, FOXG1, SH2B3, SH3GLB1, TNC, CLOCK, CHST14, DDX17, FBXL2, MIER3, FAM13C, OLFML2A, PTEN, DDX3Y, CPEB4, CHMP2B, FAM43B, TSC22D2, TNRC6B, ADCY5, PPP6R3, ZFHX3, RASGRF2, SORT1, PABPC4L, CXCR4, UBR2, PEG3, FBXL3, ZBTB1, PLBD1, SCUBE3, CCNT2, KIRREL1, TSPAN15, MYH9, ARID3B, SIRT1, CNIH4, UBE2Q1, RFX1, GBA1, LSM14A, ACTR1A, GFPT1, PBRM1, H3-3B, BRD4, TRIP12, COPZ1, SFMBT1, RABGEF1, NCBP3, RNF144A, BTG2, FRYL, MAP1B, RAB8A, FOXP2, FGF14, MDGA1, RCAN2, DIAPH1, AP2M1, ZBTB7A, PCNP, EN2, PAQR3, SUPT7L, MYH11, ZBTB14, DOK6, HES1, HMGA2, ATOH8, AGFG1, SYT14, ZBTB38, TAF4B, PDK3, LIX1L, ADAMTS3, PRUNE1, ZNF248, CNNM1, PRDM1, BRPF3, RANBP17, DYRK1A, PTBP1, KIAA1549L, ZNRF2, WARS2, BAHD1, LPP, SH3PXD2B, MAEA, MARCHF1, PCGF5, SOS1, DYNC1LI2, EXD2, CYTH3, EFNA1, EHD4, TBPL1, SRGAP3, ASXL1, KIF21A, GDF11, CCNI, ISL1, SLC7A8, SNX7, TLK1, ARX, MYPN, SLC18A2, TBC1D4, ARHGDIA, ABI1, FLRT3, UBE2H, CACNA1E, NEK1, ARID1B, ITM2C, ANO1, TNRC6A, VGLL4, KLF5, DCUN1D4, FAM135B, OXSR1, TXNDC5, TENM4, CTDSP2, ARPC1A, PSD3, GAD1, AGAP1, ANK2, LUC7L2, KCNK3, DYRK2, FBN1, TRIM66, ATP1B1, KIAA1549, LDLRAD3, ASXL3, BTBD10, FBXW2, ZNF704, WASF2, ANKRD12, SGSM1, ADGRA2, EN1, ZNF618, SDC1, FBRS, CDC25A, LMX1A, LHFPL6, THBS2, SNX25, ONECUT1, FBXO28, BTBD7, CNOT7, PAK3, COL27A1, FMR1, FBXL19, NCOA3, MEF2C, OTUD4, ZBTB41, ARMCX2, CNOT6L, UBASH3B

Column: peerj-09-11440-s005.xls-overlapping_target_genes-YBX3
Genes (326): SYNJ1, CHMP1B, ARPC1A, TGFBR1, PANK3, ACOT7, RTN4RL1, BCL6, DLX3, IPO4, PCSK6, GNPNAT1, ZBTB39, SPAG9, CACNB2, NFASC, ARMCX2, SHROOM3, PHF19, AGFG2, MDGA1, SRF, WIPF1, SOS1, EMB, SCRIB, P4HA2, KIF13A, NAP1L1, FBXL3, OTUD7B, POLR3G, TSNAX, ITM2C, ANO1, RFESD, RCOR1, AMOTL2, ZC3H10, ZKSCAN1, MYO1D, SPTLC2, DOLPP1, UBE4B, RERE, ATP11A, SLC2A2, TAFA5, NCOR2, MYO1C, ANKRD29, FRMD6, LRIG2, GMEB2, EFNA1, FOXP4, NID2, ARFGEF1, CCNE2, PPTC7, FOXG1, MAEA, AUH, SP4, CNNM4, ETS1, CREB3L2, ELOVL4, UBE2Z, NEDD4, ELAVL1, LSM14A, TESK2, FSTL1, MYH1, TNFRSF21, SHC2, DRD2, TRIM2, AP1S2, SGMS2, SNAP23, RASSF3, TNRC6A, FMR1, SYT4, SRSF6, REEP4, DNAJB1, SSX2IP, ONECUT1, ARCN1, KITLG, PEG3, ALG9, GOT1, PDCD6IP, ADAMTS9, PHLDB1, MAP2K3, MYPN, SGSM1, STX1A, SRC, ATG14, ZBTB44, PLBD2, ASIC1, DENND1A, CHST14, FBXW2, IGF2BP2, MIER3, SNRK, STAM, COL9A1, SAMD11, PXDN, PPP1R13B, ARID1A, HES1, PARG, SLC31A2, PCGF6, TMEM109, UBE2H, M6PR, ARID3B, WDR6, CCAR2, SERINC5, SLC9A1, HOXD1, CRIM1, VAV3, OXSR1, EHD4, TBC1D8, USP31, SLC39A14, UTRN, KIF1C, ARHGAP24, NUTF2, DIO2, TXNDC5, CCNG1, VCL, SLC7A8, DSE, ARHGDIA, PLEKHA1, MMP16, FAM149B1, DBNL, ACTR1A, CDC25A, SLC30A3, STMN1, THBS2, RNF19A, SIX4, SLC50A1, TGFBR2, GAD1, CLOCK, PJA2, CBX7, RAB34, SLAIN2, FAM107B, FNIP2, PRDM1, BAG4, THOC5, CAPZA1, RHOQ, NFATC3, GZF1, COG3, ANKRD40, MDGA2, EGLN3, DYRK1B, BICC1, CC2D1B, PIK3CB, AMBRA1, LMBRD2, DCUN1D4, INHBB, DNAJC14, NTNG1, LAMP1, PHOSPHO1, SPECC1L, PITPNM2, EFEMP1, NHLH2, ADAMTS3, COLEC12, SLC10A3, CNNM2, IL10RB, AGFG1, NFKB1, SLC20A2, ADAM10, AP3B1, TRAM1, ULK2, MTHFD1L, CC2D1A, PIM3, TMEM200C, SPTSSB, PPIP5K1, SHROOM4, MYH9, MYRF, MAP3K3, PHF8, PAK4, CLVS1, NOTCH2, SHC1, CREBZF, RHOBTB1, ENPEP, RPS6KA4, ERG, LURAP1L, PDGFRB, MAP7, SIRAL2, FURIN, SMARCD2, HMG20A, KLF5, SMARCE1, SLC25A24, SLC8A1, TRPM7, LDLRAP1, B3GALNT2, BCAT2, PALMD, LMX1A, RALGDS, VDAC3, DIXDC1, BTBD10, TRAF3, SNX7, TSC22D2, ANKRD13A, ADCY5, CCDC43, ANKRD12, VCAN, NEK1, CALB2, MAP1B, SLC19A2, SHROOM2, MAPKAPK2, TES, CREBRF, SLC27A4, RANBP17, COL15A1, FYCO1, RIMS2, PYGO2, CYP2U1, CCNT2, TAFA4, DGKB, CNTN3, CHST9, TBPL1, RNF111, MTHFD2, GALNT3, CNOT7, SYNJ2BP, CBLN4, CBX6, NXPE3, HAPLN4, IKZF5, LRCH4, HIPK1, MYOCD, ITPKC, MYO19, BTBD7, ESYT1, DTD1, ITM2B, TENM4, DIAPH1, VANGL1, KLF7, FAM117B, PHF13, FYTTD1, LMTK1, MME, NELL1, PHF20L1, STK3, TSPAN9, CDK8, SMOC2, LYVE1, SBNO1, CCNI, SDC2, TGFBI, SOCS5, ATL2, SEZ6, MBTPS1, OLFML2A, PTBP1
